Paper: PMC5963815
Source: Rummagene, which extracts columns of genes from supplementary tables. Genes are given as human symbols even where the study used another organism, and not in the table's order.

Column: ppat.1007062.s008.docx-0-HRE
Caption: 5 HREs (Fig 3C). The primers used to generate the clones are provided in **S4 Table**  List of primers used to amplify different HREs containing promoter regions.(DOCX)  Click here for additional data file
Genes (8): C12orf57, C2, C3, C4A, C5, C6, C7, C9
